Paper: PMC8452092 (part 1 of 3)
Gene lists read by software from the paper's tables and supplementary files (Rummagene). Names were converted to human gene symbols, whatever the organism studied; row order is not kept.

Column: media-2.xlsx-Table_S4A-Table_S4A; media-2.xlsx-Table_S4B-Table_S4B
Caption: and reduced cell viability in the infected condition compared to non-infected state (Figure 3e; **Table S4A**)  Table S4: Targeted siRNA screen results for selected 26 targets and annotation of 26 candidate targets with reference to SARS-CoV-2 or any other virus in the literature
Genes (26): ANP32B, AUP1, BRMS1, BUB1B, CDC25B, EIF4G1, FLAD1, LMNA, MED8, MRPS10, MYBL2, NCAPG, NR1H2, NTAN1, PAFAH1B3, PAK1IP1, PPDPF, PSMG3, PTCD1, SKA3, TIMCC, TMEM69, TOMM34, TTK, VKORC1, XRCC3

Column: media-1.xlsx-Table_S3A-Table_S3A
Caption: We thus focused our further analysis on these 140 candidate targets as listed in **Table S3**  Table S3: List of 140 candidate targets and three subsets comprising known drug targets, hub SL partner genes when each one of them are paired up with multiple DE genes and genes with enriched Reactome pathways. Pathway enrichment analysis (FDR <0.1) for SL partner genes, DE genes and combination pathway enrichment analysis for DE gene-SL partner gene pairs for 140 candidates. List of 135 candidates overlapping with genome-wide siRNA screen
Genes (140): AARSD1, ADRM1, ANLN, ANP32B, ARHGAP11B, ARHGAP39, ATP5MF, AUP1, BLM, BRI3, BRMS1, BUB1B, BZW2, C1orf35, C8orf76, CBX3, CCDC59, CDC25B, CEBPB, CHAC1, CHD7, COL5A2, COL9A3, CPZ, CST3, CTTN, DACT1, DBNL, DEK, DENND3, DIABLO, DLGAP5, DVL3, ECE2, EGLN2, EIF4G1, ENTR1, ESPL1, EXOSC5, FAM53A, FANCE, FLAD1, FOXK1, FOXM1, GINS1, GLMN, GPATCH4, GRINA, GTF2E1, HBQ1, HLTF, HNRNPH1, HSF1, HSPB1, IGF2BP3, ILDR1, IMMT, INTS8, KIF23, LIN9, LMNA, MAJIN, MED25, MED8, MRPL18, MRPL24, MRPL37, MRPS10, MRPS22, MRPS5, MS4A6E, MTBP, MYBL2, NCAPG, NCAPG2, NDUFB4, NOL7, NR1H2, NTAN1, OIP5, OR14A16, OTP, PAFAH1B3, PAK1IP1, PARVB, PCBP1, PLEC, POLQ, PPDPF, PSMG1, PSMG3, PTCD1, PTDSS1, PTTG1, PYGO2, RACGAP1, RADIL, RPP25, RPP40, RUSC1, S100A11, SAFB, SART1, SASS6, SCAMP3, SKA3, SLC39A12, SLC4A2, SLC4A3, SLC5A6, SMG5, SRGAP2, SSBP1, SSTR4, STK31, TAAR5, TBCD, TESMIN, TIMCC, TIPIN, TMEM67, TMEM69, TOMM34, TPD52L2, TRMT6, TSC22D2, TTC4, TTK, TUFT1, ULBP2, VKORC1, VPS72, WDR62, XRCC3, ZNF133, ZNF512B, ZNF704, ZNF707, ZNF716, ZYX

Column: media-1.xlsx-Table_S3C-Table_S3C
Genes (88): ADRM1, ANLN, ARHGAP39, ATP5MF, AUP1, BRI3, BRMS1, BZW2, C8orf76, CBX3, CDC25B, CHAC1, COL5A2, CST3, CTTN, DBNL, DEK, DVL3, ECE2, EIF4G1, ESPL1, FANCE, FLAD1, GLMN, GPATCH4, GRINA, HSF1, HSPB1, IGF2BP3, IMMT, INTS8, KIF23, LIN9, LMNA, MED8, MRPL24, MRPL37, MRPS10, MRPS22, MRPS5, MYBL2, NCAPG2, NDUFB4, NOL7, NTAN1, OIP5, OR14A16, OTP, PAK1IP1, PARVB, PCBP1, POLQ, PPDPF, PSMG3, PTCD1, PTDSS1, PTTG1, PYGO2, RACGAP1, RADIL, RPP25, RPP40, RUSC1, S100A11, SASS6, SCAMP3, SLC39A12, SLC4A2, SLC5A6, SMG5, SRGAP2, SSBP1, SSTR4, STK31, TAAR5, TIMCC, TIPIN, TMEM67, TMEM69, TOMM34, TPD52L2, TRMT6, TSC22D2, ULBP2, XRCC3, ZNF512B, ZNF707, ZNF716

Column: media-1.xlsx-Table_S3D-Table_S3D
Genes (14): ARHGAP11B, BLM, BUB1B, COL9A3, DIABLO, EXOSC5, FOXM1, GINS1, HNRNPH1, MED25, MRPL18, NCAPG, PLEC, SART1

Column: media-1.xlsx-Table_S3H-Table_S3H
Genes (135): AARSD1, ADRM1, ANLN, ANP32B, ARHGAP11B, AUP1, BLM, BRI3, BRMS1, BUB1B, BZW2, C1orf35, C8orf76, CBX3, CCDC59, CDC25B, CEBPB, CHAC1, CHD7, COL5A2, COL9A3, CPZ, CST3, CTTN, DACT1, DBNL, DEK, DENND3, DIABLO, DLGAP5, DVL3, ECE2, EGLN2, EIF4G1, ENTR1, ESPL1, EXOSC5, FAM53A, FANCE, FLAD1, FOXK1, FOXM1, GINS1, GLMN, GPATCH4, GRINA, GTF2E1, HBQ1, HLTF, HNRNPH1, HSF1, HSPB1, IGF2BP3, ILDR1, IMMT, INTS8, KIF23, LIN9, LMNA, MAJIN, MED25, MED8, MRPL18, MRPL24, MRPL37, MRPS10, MRPS22, MRPS5, MS4A6E, MTBP, MYBL2, NCAPG, NCAPG2, NDUFB4, NR1H2, NTAN1, OIP5, OR14A16, OTP, PAFAH1B3, PAK1IP1, PARVB, PCBP1, PLEC, POLQ, PPDPF, PSMG1, PSMG3, PTCD1, PTDSS1, PTTG1, PYGO2, RACGAP1, RADIL, RPP25, RPP40, RUSC1, S100A11, SAFB, SART1, SASS6, SCAMP3, SKA3, SLC39A12, SLC4A2, SLC4A3, SLC5A6, SMG5, SRGAP2, SSTR4, STK31, TAAR5, TBCD, TESMIN, TIMCC, TIPIN, TMEM67, TMEM69, TOMM34, TPD52L2, TRMT6, TSC22D2, TTC4, TTK, TUFT1, ULBP2, VKORC1, VPS72, WDR62, XRCC3, ZNF133, ZNF512B, ZNF704, ZNF707, ZYX

Column: media-3.xlsx-Table_S2A-Table_S2A_Synthetic_lethal_pairs_for_in_vitro_vero_cell_line_data
Caption: to support viral proliferation (list of SL pairs of each dataset are given in **Table S2**)  Table S2: List of synthetic lethal pairs in each of the transcriptomic dataset used in this study and the list of unified 454 SL partner genes
Genes (74): ABCB11, ABHD3, ACTA1, ADCY10, ARHGAP30, BAMBI, C1S, CRABP1, CSRNP1, CTSC, CYP39A1, DHRS9, DLX2, DNAI3, DNAJC22, DUSP2, EPHA7, FABP4, FKBP7, FZD6, GPM6A, GPNMB, GSTM5, HERC6, ICAM1, IFIH1, IFIT1, IFIT3, IRAK2, ITIH5, KCNC4, KIF5C, KLHL35, LINGO1, LRRC17, MAMLD1, MCC, MLC1, MMAA, MMP10, MYOZ1, NCAM2, NFATC2, NFKBIA, NOSTRIN, NR1H4, NR1I2, P2RY11, PADI3, PDE4B, PDGFD, PDZD2, PER2, RIGI, RSAD2, SERPINA3, SLC13A1, SLC17A2, SLC22A12, SLC46A3, SLC5A11, SLCO5A1, SMAD9, SPC25, SPTLC3, STK32A, STOM, STX8, SYT10, TM4SF4, TMT1A, TSPAN8, VWCE, ZNF83

Column: media-3.xlsx-Table_S2A-Unnamed_1
Genes (1071): A2M, AADACL2, AAGAB, AARS2, ABCC10, ABCF3, ABL2, ABTB1, ACAD9, ACHE, ACP2, ACSM3, ACTMAP, ADA, ADAMTS12, ADAMTSL4, ADAR, ADCY8, ADGRD1, ADISSP, ADRM1, AGK, AGPAT2, AHSG, AIF1, AIMP2, ALG10, ALG3, ALG8, ALKBH4, ANGPTL1, ANKRD13A, ANKRD13B, ANKRD52, ANLN, ANP32D, ANXA6, APBB1IP, APCS, APLP2, APOH, ARFGAP1, ARHGAP11B, ARHGAP30, ARHGAP39, ARNT, ART5, ARTN, ASB15, ASNS, ASPM, ATF7IP2, ATP13A2, ATP1B3, ATP5F1E, ATP5MF, ATP6AP1, ATP6V1C2, ATXN2L, AUP1, AURKA, AVP, B4GALT3, B4GALT4, BACH1, BAIAP2L1, BANF2, BARHL2, BATF2, BCL2L1, BCS1L, BICRAL, BIRC7, BLTP3B, BMP6, BMP7, BMS1, BNIP1, BRI3, BRMS1, BTF3, BTG4, BUB1, C1GALT1, C1orf35, C2, C2CD2, C2orf68, C4BPA, C4BPB, C5orf34, C7, C8orf76, CA3, CABLES2, CACNA2D4, CACNB1, CACNG5, CAMK2B, CAMKMT, CANT1, CAPG, CAPN2, CAPN8, CAPNS1, CAPS2, CARHSP1, CASP1, CASP4, CATSPER1, CBX3, CC2D1B, CCDC127, CCDC137, CCDC17, CCDC184, CCDC3, CCDC69, CCN5, CCND3, CCNE2, CCNJL, CCNK, CCNO, CD300C, CD300LB, CD300LF, CD48, CD55, CD59, CD5L, CD74, CD81, CD84, CD93, CDC25B, CDC45, CDCA3, CDCA7L, CDH24, CDH4, CEBPB, CENPL, CENPM, CENPO, CEP152, CEP250, CEP95, CFAP90, CFB, CGN, CHAC1, CHAF1B, CHCHD3, CHD5, CHMP4B, CHPF2, CHRND, CHST12, CIB4, CIDEC, CIITA, CINP, CIP2A, CLDN3, CLDN4, CLIC6, CLRN1, CLVS1, CMKLR1, CMSS1, CNPY1, CNPY2, CNTN2, CNTN4, COA6, COBL, COL12A1, COL14A1, COL1A2, COL5A2, COMMD10, COPG1, CORO1B, COX17, COX6C, CPM, CPNE1, CPQ, CPZ, CRADD, CRB1, CREG2, CRP, CSF1R, CSRP3, CST3, CT45A3, CT45A5, CTF1, CTHRC1, CTNNA2, CTNNBIP1, CTSA, CTSF, CTSS, CTTN, CXCR1, CYP11B2, CYP7B1, DACT1, DAGLB, DBF4, DBNL, DCDC2, DCST1, DCUN1D5, DDT, DDX27, DEDD, DEK, DENND3, DEPP1, DFFA, DGUOK, DHX37, DMAC2, DNAAF5, DNAJB11, DNAJC2, DNAJC5, DNMT3B, DNTTIP1, DOCK2, DOP1A, DPY30, DRD1, DROSHA, DSCC1, DTL, DTX2, DVL3, DYNLRB1, E2F1, E2F7, ECE2, ECT2, EDEM2, EDN1, EEF1D, EFNA5, EFNB2, EIF2AK1, EIF2B4, EIF2S2, EIF3B, EIF4E1B, EIF4G1, EIPR1, ELF5, ELMOD1, ELOVL1, ELP4, EME1, ENPP7, ENTPD7, ENTR1, EPO, EPS8L1, ERAL1, ERCC6L, ERGIC2, ERGIC3, ESPL1, ETS2, ETV3L, EVA1C, EVX1, EXO1, EXOSC2, EXOSC5, FAAP100, FABP1, FAF2, FAIM, FAM110A, FAM114A2, FAM162A, FAM163A, FAM20A, FAM3B, FAM89B, FANCE, FARSB, FASLG, FASTKD4, FBXL19, FBXO41, FCAMR, FCER1G, FCGR2B, FERD3L, FEZF1, FGD4, FGL2, FHL2, FIBCD1, FIBIN, FICD, FIRRM, FITM2, FLAD1, FLNC, FMO2, FMO4, FMOD, FOXH1, FOXI1, FOXK1, FOXM1, FSCN3, FTSJ3, FYB1, FZD6, GALK1, GALNT15, GALNTL5, GATA5, GATD3, GBX1, GDF2, GDF5, GDF6, GEMIN6, GEMIN7, GET4, GFRA4, GGCT, GGCX, GGH, GHR, GIGYF1, GINS1, GIT1, GJC3, GLE1, GLI4, GLIPR1L2, GLT1D1, GLT8D2, GLYAT, GMPS, GPR107, GPR139, GPR161, GPR37, GPR39, GPS1, GRB14, GRHL2, GRINA, GSAP, GSS, GTF2IRD1, GTF3C2, GTPBP2, GUCY2F, H1-1, H1-3, H1-4, HARS1, HAVCR2, HBEGF, HBP1, HBQ1, HBZ, HCFC1R1, HDGF, HEBP1, HGSNAT, HIP1, HJV, HK3, HLX, HM13, HMOX2, HNRNPAB, HNRNPF, HNRNPL, HOXA13, HOXA2, HOXB8, HOXB9, HPS5, HRH1, HRH3, HSD11B1, HSF1, HTRA2, HUNK, IFITM2, IFNAR1, IFRD1, IGF2, IGF2BP1, IGF2BP3, IGSF6, IL10RA, IL17C, IL17RE, IL20RB, IL5RA, IL6R, IMMT, IMP4, INO80B, INPPL1, INTS13, INTS15, IPO4, IQCB1, IQGAP3, IRF4, ITGAM, ITGAX, ITGB1BP1, JAML, JHY, KCMF1, KCNG1, KCNQ1, KIAA1191, KIF14, KIF20A, KIF23, KIF4B, KIRREL3, KLF10, KPTN, KRT75, KRT8, KRTCAP3, LAGE3, LBX1, LBX2, LCP2, LCT, LDAH, LGR6, LHB, LHX2, LIMK1, LIPH, LITAF, LMNB1, LMNB2, LMNTD1, LOXL3, LPCAT1, LRCH4, LRFN4, LRPPRC, LRR1, LRRC14B, LRRC15, LRRC52, LRRC59, LRRCC1, LRRIQ4, LRRN2, LRWD1, LSM10, LSM14B, LTBR, LY86, MAD1L1, MAFK, MAGI2, MAJIN, MANBAL, MAST2, MATN3, MBOAT7, MCL1, MCM10, MCM4, MCM8, MCRS1, MED24, MED27, MED8, MFAP3, MFSD2B, MGAT4B, MGMT, MIB2, MIX23, MIXL1, MMP11, MMP17, MMP8, MOSPD3, MPO, MR1, MRAP, MRC1, MRC2, MRGBP, MRPL14, MRPL24, MRPL32, MRPL53, MRPL9, MRPS10, MRPS15, MRPS17, MRPS18A, MRPS24, MRPS26, MRPS5, MRTFB, MS4A6E, MS4A7, MSL1, MSTO1, MTBP, MTG2, MTMR11, MTMR12, MTX2, MYBL2, MYC, MYL6B, MYO3A, NAA40, NAB2, NABP2, NANP, NANS, NAT9, NCAM2, NCAPD2, NCAPG2, NCAPH, NCF2, NCOA2, NCOA6, NDRG1, NDUFB2, NDUFB4, NECAB1, NECAB3, NES, NEURL2, NEUROG1, NGF, NHERF4, NKIRAS2, NNAT, NOL10, NOP58, NOPCHAP1, NPBWR2, NPC1L1, NPTX1, NPVF, NPY, NR1H2, NR5A1, NRIP1, NRM, NRN1, NRXN2, NSFL1C, NSMCE1, NSUN5, NT5C3A, NT5DC2, NTAN1, NTMT1, NUCLEOLIN, NUDT1, NUDT16, NUF2, NUP107, NUP155, NUP37, NUP85, NUS1, NXPE4, OBSCN, ODF1, ODF2, OGFR, OLA1, OLFML2B, OPRD1, OR11L1, OR14A16, OR1F1, OR2A12, OR2A5, OR2AK2, OR2B2, OR2H1, OR2L3, OR2L8, OR2M4, OR2T12, OR2T33, OR2T8, OR52N2, OR5C1, OR5K1, OR6F1, OR6K3, OR6K6, OR9A2, ORAI1, OSR2, OSTN, OTOL1, OTOR, OTP, OTUD1, OTULIN, OTULINL, P2RX6, P4HB, PACC1, PAFAH1B3, PAK1IP1, PANX1, PAPPA2, PARD6B, PARN, PARVB, PAX1, PAX3, PCBP1, PCDH7, PCDHB3, PCDHGA3, PCDHGA8, PCDHGB4, PCGF1, PCIF1, PCMTD2, PDAP1, PDE11A, PDE4DIP, PDE6H, PDGFD, PDIA2, PDIA6, PDILT, PDRG1, PEDS1, PEF1, PENK, PEX14, PEX2, PFN4, PGAP6, PGLYRP3, PHACTR3, PHF11, PHKA1, PHLDA2, PHLDB1, PIEZO1, PIGU, PIP4K2C, PKHD1L1, PLAAT1, PLCB3, PLEC, PLEK2, PLEKHB1, PLEKHF1, PLK1, PLOD3, PLSCR1, PLXNA3, PMEL, PMF1, PNPLA8, POLG2, POLQ, POP1, POP4, POR, POU6F1, PPARD, PPDPF, PPFIBP1, PPL, PPM1G, PPP1R16A, PPP1R17, PPP1R7, PPP1R9A, PRDM14, PRELID3A, PRG2, PRG4, PRIM2, PRKCSH, PROKR1, PROM2, PROP1, PRSS36, PSMC3IP, PSMD13, PSMD4, PSMD5, PSMD8, PSMG3, PTCD1, PTDSS1, PTGIS, PTK6, PTPN1, PTPN12, PTPRB, PTPRC, PUS3, PYCARD, PYGO2, PYROXD1, R3HDML, RACGAP1, RADIL, RALGAPB, RALY, RALYL, RANBP3L, RARS1, RASSF9, RAX, RBCK1, RBIS, RBMS1, RC3H2, RCAN1, RCSD1, RDH8, RDM1, RECQL4, REEP1, RELA, RFC4, RGS18, RGS19, RGS2, RGS4, RGS8, RHPN1, RIC3, RIMS4, RIOX2, RIPK2, RLBP1, RMI2, RNASEL, RNF10, RNF13, RNF24, RNF40, RNPEPL1, RPL28, RPL37, RPN1, RPN2, RPP25, RPP40, RPRD1B, RPS6KB2, RRP15, RSPO2, RSPO4, RTKN, RUMY4, RUSC1, RXFP3, S100A10, S100A11, S100A12, S100A14, S100A4, S100A6, SACK1D, SACK1H, SALL4, SAMD10, SAMD7, SAMD9, SAMHD1, SAMSN1, SAP130, SCN3B, SCNN1B, SCRIB, SDC2, SDC4, SDR9C7, SEC22A, SEL1L2, SELE, SELENOP, SELL, SELP, SEMA3E, SEMA4F, SERF2, SF3B4, SH2D1B, SH3BGR, SH3BGRL3, SH3TC2, SHARPIN, SHKBP1, SIAE, SINHCAF, SKA1, SKIDA1, SKP2, SLA, SLAMF8, SLC10A5, SLC11A1, SLC12A8, SLC15A3, SLC16A1, SLC16A3, SLC16A7, SLC17A9, SLC25A19, SLC25A25, SLC26A9, SLC33A2, SLC35B2, SLC35H1, SLC39A1, SLC39A12, SLC39A4, SLC52A2, SLC66A1, SLC6A14, SLC9C2, SLCO1B1, SLCO4A1, SLCO4C1, SLITRK2, SLPI, SMAGP, SMG5, SMG7, SMUG1, SMYD5, SNAI1, SNAP47, SNRPB, SNRPC, SNTA1, SNTB1, SNX10, SNX2, SNX8, SOCS1, SOX12, SOX14, SOX18, SOX5, SOX9, SP8, SPAG5, SPATA2, SPC25, SPDYC, SPI1, SPINT1, SPNS1, SRGAP2, SRL, SRPRB, SRRT, SSB, SSBP1, SSTR4, ST14, ST8SIA6, STAB2, STAU1, STIP1, STK31, STK35, STK39, STX1A, SWAP70, SWI5, SYBU, SYNC, SYNJ1, SYNPO, SYT11, SYT7, TAAR5, TAF1A, TAF6, TAGLN2, TANC2, TAPBPL, TBC1D2, TBCD, TBCE, TBR1, TCFL5, TEAD4, TECPR1, TES, TEX10, TFG, TFRC, TGIF2, TGM4, THAP4, THAP5, THBD, TIMCC, TIMD4, TIMELESS, TIMP4, TLCD1, TLR5, TLX2, TMED3, TMEM132A, TMEM14C, TMEM201, TMEM38B, TMEM39B, TMEM43, TMEM63B, TMEM67, TMEM71, TMEM97, TMPRSS11F, TMPRSS2, TMPRSS3, TMSB10, TMUB1, TMUB2, TNNT2, TNPO3, TNXB, TOMM34, TOMM40, TOMM5, TONSL, TOP1MT, TOPBP1, TOR1B, TP53I13, TP53TG5, TPD52L2, TPO, TPRKB, TPX2, TRAM1, TRHR, TRIB3, TRIM11, TRIM40, TRIM44, TRIM56, TRIM58, TRIP13, TRMT6, TRPC4AP, TRPV5, TSC22D2, TSG101, TSPAN18, TSPAN31, TTC33, TTC7A, TTI1, TTLL9, TTPAL, TTYH3, TUB, TULP3, TXN, TXNIP, U2SURP, UBAP2L, UBE2Q1, UBE2R2, UBE2V2, UBOX5, UBQLN4, UBQLNL, UBXN7, UCK1, UCK2, UCN, UGT3A1, ULBP2, UNC93B1, UNG, UPP1, URB2, USP2, USP25, UTP11, UTP18, UTS2B, VAV2, VAX1, VPS35L, VPS72, VSIG2, VTA1, VWA3A, VWA5A, WASL, WFDC2, WNT9A, XCL2, XRCC2, XXYLT1, XYLT2, YAE1, YBX1, YEATS2, YIPF3, YTHDF1, ZBTB2, ZBTB20, ZC3H10, ZFAND1, ZFPM2, ZG16, ZG16B, ZGPAT, ZMYND8, ZNF250, ZNF277, ZNF334, ZNF335, ZNF34, ZNF341, ZNF365, ZNF407, ZNF479, ZNF512B, ZNF513, ZNF517, ZNF530, ZNF544, ZNF579, ZNF622, ZNF695, ZNF697, ZNF707, ZNF746, ZNF800, ZNF804B, ZP3, ZPBP

Column: media-3.xlsx-Table_S2B-Table_S2B_Synthetic_lethal_pairs_for_in_vitro_human_A549_cell_line_data
Genes (70): ADARB1, ADCY5, ARHGAP30, ARHGAP33, ATG2B, BCAS1, COL4A1, COL6A1, CPA4, CPE, CPM, CSRNP1, DLL4, DNAH7, DOCK6, DYNLT2, ECHDC1, FGFBP1, FRS2, GPR107, GRHL1, HES7, HLF, HOOK2, ICAM1, ICAM5, JUNB, KRT15, KRT19, KRT4, LAMC3, LCOR, LHPP, LIPH, MICAL2, MVD, MYSM1, NES, NFKBIA, NTNG2, OXTR, PANX2, PARVB, PCF11, POLQ, PRSS12, PSG4, PSMD5, RASD1, SCEL, SLC12A9, SLC16A2, SLC26A6, SLC35D2, SPNS2, STK32B, TAGLN, TBC1D2B, TIMP2, TRIM45, TTBK2, TTLL7, VIL1, WNT9A, WRAP53, ZNF121, ZNF529, ZNF544, ZNF704, ZNF830

Column: media-3.xlsx-Table_S2B-Unnamed_1
Genes (1824): AAAS, AADACL2, AARSD1, ABCA6, ABCA9, ABHD16B, ABHD8, ABI3, ACBD6, ACKR1, ACKR3, ACOT9, ACP4, ACP6, ACTR5, ADA, ADAM11, ADAMTS12, ADAMTS14, ADAMTS4, ADAMTS7, ADAMTSL4, ADAMTSL5, ADAR, ADCK2, ADCY2, ADCY5, ADGRG2, ADGRG4, ADISSP, ADPRH, ADRM1, ADTRP, AEBP1, AFF3, AGK, AGR2, AHNAK, AIDA, AIF1, AIP, AKIP1, ALKBH3, ALKBH5, AMZ2, ANAPC7, ANGPT1, ANGPT2, ANGPT4, ANKDD1A, ANKIB1, ANKRD13B, ANKRD34A, ANKRD35, ANKRD45, ANKRD54, ANLN, ANO6, ANP32A, ANP32B, ANXA2, AOC3, APC2, APOA1, APOA2, ARFIP1, ARFIP2, ARHGAP11A, ARHGAP39, ARHGAP6, ARHGEF1, ARHGEF11, ARID5A, ARID5B, ARMC10, ARMC6, ARMH3, ARSF, ART4, AS3MT, ASB15, ASB4, ASCL2, ASGR1, ASIC1, ASPHD1, ASPM, ASXL1, ATF4, ATF6, ATF7IP2, ATG9A, ATP1B3, ATP5MF, ATP5MG, ATP5PD, ATP5PF, AUP1, AVEN, AVPR1A, AXL, AZU1, B3GALNT2, B3GAT3, B4GALT5, B4GALT7, BAD, BAG3, BAIAP2L1, BAK1, BANF2, BANP, BAZ1B, BCAP29, BCCIP, BCL2L1, BCL6, BCL7C, BEGAIN, BHLHE23, BIRC5, BLM, BLOC1S5, BMP10, BMP6, BNC2, BNIPL, BORA, BPIFB4, BRMS1, BRPF3, BSG, BSX, BTBD17, BTBD2, BTBD6, BUB1, BUB1B, BZW2, C16orf89, C17orf67, C19orf12, C19orf38, C1GALT1, C1QB, C1QL4, C1QTNF8, C1R, C1S, C1orf105, C1orf116, C1orf162, C1orf174, C1orf52, C20orf96, C2CD2, C2CD4B, C2orf76, C3, C3orf22, C4BPA, C4BPB, C5orf34, C7orf25, C8orf76, C9orf78, CA5A, CABP4, CACNA1E, CACNA1F, CACNB1, CACNG7, CACNG8, CACYBP, CADM3, CALCB, CAMTA1, CAPN10, CAPN8, CAPN9, CAPNS1, CAPRIN2, CARD14, CARD16, CASP2, CASP4, CASS4, CAST, CAV1, CAVIN3, CAVIN4, CBFA2T3, CBFB, CBX2, CBX3, CC2D1B, CCDC102A, CCDC102B, CCDC106, CCDC127, CCDC18, CCDC28B, CCDC3, CCDC59, CCDC69, CCDC8, CCDC80, CCDC9B, CCHCR1, CCL13, CCL16, CCL2, CCL20, CCN5, CCNA2, CCND3, CCNDBP1, CCNE2, CCNF, CCR10, CD151, CD1C, CD1D, CD248, CD2BP2, CD300LB, CD79B, CD81, CD93, CDC25B, CDC37, CDC37L1, CDC42EP2, CDC42EP3, CDC42EP5, CDC45, CDC6, CDC7, CDCA7, CDCA7L, CDCP1, CDH18, CDH24, CDK2AP1, CDKN1C, CDKN3, CEACAM21, CEBPB, CENPE, CENPF, CENPH, CENPL, CENPM, CENPN, CENPP, CENPU, CEP128, CEP250, CEP43, CEP55, CEP57L1, CERS2, CERS5, CFAP69, CFAP77, CFD, CFDP1, CFHR2, CFHR5, CFP, CGN, CGNL1, CHAC1, CHAF1A, CHCHD2, CHCHD3, CHD7, CHFR, CHI3L2, CHKA, CHPF, CHPF2, CHRM2, CHRNA4, CHRNA5, CHST10, CHTF18, CHTOP, CIAPIN1, CIMAP1C, CIMAP1D, CIP2A, CITED2, CLCN2, CLDN22, CLDN4, CLDND2, CLEC18A, CLEC2B, CLEC4G, CLIC1, CLIP2, CLSTN2, CLTA, CMSS1, CNBD2, CNOT12, CNP, CNPY1, CNTN2, COA6, COBL, COL1A1, COL20A1, COL27A1, COL4A1, COL6A1, COL7A1, COL8A2, COL9A3, COMMD4, COMMD7, COMMD8, COMMD9, COMT, COPS7B, COPS8, COQ3, COX17, COX4I2, COX7A2, COX7B, CPAMD8, CPAP, CPNE1, CPNE3, CPXM1, CPZ, CRABP1, CRCP, CRELD2, CRISP1, CRISP2, CRISP3, CRX, CRYBA2, CSF3, CSMD2, CSPG4, CST3, CTCFL, CTHRC1, CTNNBL1, CTNND2, CTRC, CTSZ, CTTN, CWF19L1, CWH43, CXCL2, CYBA, CYP24A1, CYP27B1, CYP2W1, CYP3A5, CYP4X1, CYP7A1, DACT1, DACT3, DAP3, DBN1, DBNL, DBX1, DCAF4L2, DCAF6, DCHS1, DCST1, DDAH2, DDIT4, DDRGK1, DDT, DDTL, DDX20, DDX51, DECR1, DENND4B, DEPDC1, DEPDC1B, DEPP1, DES, DGCR8, DGKZ, DHRS13, DHX34, DIABLO, DIAPH3, DIRAS3, DKK4, DLGAP3, DLGAP5, DLX2, DLX4, DLX5, DLX6, DMAC2, DMD, DMRTA2, DMRTB1, DNAAF5, DNAJB6, DNAJC2, DNAJC21, DNMT3B, DNTT, DNTTIP1, DOC2A, DOK3, DONSON, DPCD, DPF1, DPP7, DTL, DTX1, DTX2, DUOXA1, DUOXA2, DUSP15, DUSP5, DVL1, DVL3, DYNLRB1, DYNLT5, E2F1, ECE1, ECE2, ECI2, ECT2, EDN1, EEF1E1, EFCAB14, EFHD2, EFR3A, EFR3B, EGLN2, EGR2, EIF1AD, EIF2AK1, EIF2AK2, EIF2B3, EIF3B, EIF4G1, EIF4H, ELAC2, ELANE, ELF5, ELOVL5, EMC9, EME1, EMILIN3, ENDOD1, ENGASE, ENTPD6, ENTR1, EPHB2, EPOR, EPPIN, EPRS1, EPS15, ERAL1, ERCC6L, EREG, ERF, ERI1, ESF1, ESRP1, EVA1C, EVC, EXO1, EYA1, EZH2, F13B, F2RL3, FADS1, FADS2, FAM124A, FAM13A, FAM161A, FAM162A, FAM163A, FAM234A, FAM241A, FAM53A, FANCA, FANCB, FANCC, FASLG, FASTKD4, FBXL19, FBXO10, FBXO32, FBXO40, FCER2, FCGR2A, FCGR3A, FCN1, FCRL6, FER1L6, FERD3L, FES, FFAR3, FGD1, FGD4, FGF10, FGF11, FGF2, FGF21, FGF7, FGFBP2, FGFR1, FHOD1, FIRRM, FITM1, FLAD1, FLNC, FMO4, FOXD3, FOXK2, FOXP4, FOXS1, FRG1, FSCN1, FSCN3, FSD1, FSHR, FTHL17, FTL, FZD2, GABPB1, GABRD, GADD45B, GAL, GALNS, GALNTL5, GATAD1, GBGT1, GBX1, GCFC2, GCM2, GDF11, GDF5, GGH, GGT6, GHRH, GHSR, GIGYF1, GIMAP1, GIMAP6, GINS3, GIT1, GJC1, GJC2, GLE1, GLI2, GLI3, GLIS1, GLMN, GLMP, GLRX2, GLT1D1, GMEB2, GNAS, GNG11, GNG4, GNG8, GNGT1, GNMT, GNPAT, GNS, GP9, GPAM, GPATCH4, GPR135, GPR137, GPR141, GPR146, GPR20, GPR3, GPR4, GPR50, GPR6, GPRC5A, GPS2, GPSM2, GPSM3, GRB7, GRHL2, GRIN2A, GRINA, GSAP, GSC, GSC2, GSTA2, GSTA3, GSTM5, GSTP1, GSX1, GSX2, GTF2E1, GYPC, GZF1, H1-4, H1-5, H6PD, HABP4, HADHA, HAND2, HAS1, HASPIN, HAT1, HAUS1, HAUS6, HAX1, HBQ1, HCK, HDAC7, HEATR1, HES3, HES7, HFE, HGF, HGSNAT, HHIPL1, HHIPL2, HIC2, HIVEP3, HJURP, HK3, HLTF, HLX, HM13, HMGB1, HMGB4, HMGN2, HMMR, HMOX2, HNF1A, HNRNPA2B1, HNRNPCL1, HNRNPDL, HNRNPH1, HNRNPH3, HNRNPL, HNRNPUL1, HOXA11, HOXA3, HOXA6, HOXB7, HOXB9, HOXC11, HOXC5, HOXC8, HOXC9, HPF1, HRH3, HSD3B7, HSPB1, HSPB2, HSPB7, HSPB8, HTATIP2, HTRA3, HYCC1, HYI, ICAM4, ICOSLG, IFNGR1, IFT20, IFT25, IGF2, IGF2BP3, IGFBPL1, IGSF9, IK, IKBIP, IL11, IL11RA, IL13RA1, IL15, IL16, IL17C, IL1R2, IL1RN, IL20RB, IL33R, IL4R, IL6, IL6R, IL7, ILDR1, ILF2, ILF3, ILKAP, IMPG2, ING1, INHA, INHBB, INMT, INPPL1, INSRR, INTS1, INTS3, INTS8, INVS, IQCE, IQGAP3, IQUB, IRAK1, IRX6, ISX, ITGA10, ITGB1BP2, ITGB3, ITGB8, ITLN1, ITPRIP, JAML, JHY, JMJD4, JUNB, KANK2, KANK4, KCNC4, KCNE4, KCNH4, KCNH5, KCNK15, KCNK6, KCNN4, KCNS1, KCNS3, KCTD11, KCTD12, KCTD13, KDM1A, KDM5C, KHDC4, KHDRBS1, KIAA1549, KIF14, KIF17, KIF18A, KIF20A, KIF22, KIF24, KIF2C, KIF4A, KIF7, KLC4, KLF10, KLF11, KLF16, KLHDC9, KLHL17, KLHL30, KLHL31, KMT5C, KNDC1, KPTN, KRABD3, KRI1, KRT19, KRT34, KRT78, KRT80, KRTCAP2, L1CAM, L3HYPDH, LAMB4, LAMTOR2, LAMTOR5, LATS2, LBX2, LEMD2, LGALS12, LGALS3, LHB, LHFPL5, LHX2, LHX8, LILRA1, LILRA2, LIMK1, LIN28B, LIN37, LIN9, LINGO1, LIPG, LIPH, LITAF, LMBR1L, LMF2, LMLN, LMNA, LMNB2, LMO1, LMO3, LMOD1, LMOD2, LMTK2, LOXL2, LPCAT1, LPCAT3, LRCH4, LRFN2, LRFN4, LRGUK, LRP10, LRR1, LRRC32, LRRC52, LRRC59, LRRC61, LSM10, LTBP2, LTBP4, LTV1, LUC7L, LUC7L2, LURAP1, LYVE1, LZTS1, MACC1, MAD1L1, MAFF, MAGEB1, MALL, MANBAL, MANEA, MAP3K10, MAP3K6, MAP6D1, MAPK1IP1L, MAPK8IP1, MAPKAP1, MAPT, MARCO, MAST2, MAST4, MATN4, MAZ, MBD2, MBOAT7, MC3R, MCFD2, MCL1, MCM10, MCRS1, MCUR1, MDFI, MDGA1, MED19, MED22, MED24, MED25, MED27, MED8, MEDAG, MEF2B, MEGF6, MELK, MEN1, MEST, METRN, METTL13, METTL22, METTL24, METTL2B, METTL8, MEX3B, MFF, MFSD12, MFSD2B, MGAT4B, MGAT5B, MGST1, MGST3, MIB2, MICALL1, MIER2, MINDY4, MIOS, MIX23, MIXL1, MKKS, MLLT1, MMD2, MMP17, MMP23B, MMP8, MMP9, MMRN1, MOCOS, MORC1, MORN4, MOS, MPHOSPH6, MPL, MPO, MRGBP, MRGPRF, MRPL10, MRPL12, MRPL14, MRPL16, MRPL18, MRPL23, MRPL24, MRPL27, MRPL37, MRPL39, MRPL44, MRPL45, MRPL48, MRPL9, MRPS10, MRPS22, MRPS23, MRPS26, MRPS34, MRPS5, MRPS9, MRTFA, MSTO1, MSX1, MTA2, MTBP, MTCH2, MTCL2, MTDH, MTERF3, MTFR2, MUTYH, MVP, MYBL2, MYL10, MYLK2, MYOCD, MYOD1, MYOZ3, NAGPA, NANP, NAPA, NAT14, NBPF15, NCAPG, NCAPH, NCAPH2, NCF2, NCLN, NCOA2, NDC80, NDN, NDUFA10, NDUFA6, NDUFAF2, NDUFAF4, NDUFB10, NDUFS5, NECAB2, NECAB3, NEIL3, NELFCD, NES, NEURL2, NEURL4, NFE2, NFKBIB, NFX1, NGF, NGFR, NHLH1, NINJ2, NINL, NKAIN3, NKIRAS2, NLRP12, NLRP2, NLRP3, NOL4, NOL7, NOL8, NOM1, NOPCHAP1, NOTCH1, NPBWR1, NPBWR2, NPHS1, NPHS2, NPPC, NPR2, NPTX2, NPVF, NR1I2, NR1I3, NR4A3, NR5A1, NRBP2, NRM, NRSN2, NRXN2, NSD2, NSMCE1, NSUN5, NT5C1B, NT5C3A, NTAN1, NUCB1, NUCLEOLIN, NUDT16, NUMBL, NUP155, NUP205, NUP37, NUP85, NXF3, NXPE3, NXT1, OC90, ODF2, ODR4, OIP5, OLFML2B, OOEP, OPN5, OPTC, OR10J5, OR10R2, OR13H1, OR14A16, OR14I1, OR2A7, OR2AE1, OR2AK2, OR2B11, OR2G2, OR2G3, OR2L2, OR2L3, OR2L8, OR2M4, OR2S2, OR2T10, OR2T11, OR2T2, OR2T35, OR2W3, OR3A3, OR51E1, OR6K6, OR6V1, OR8B3, OR9A2, ORAI1, ORC1, ORC6, OSBPL11, OSBPL7, OSR2, OSTN, OTOF, OTOL1, OTOS, OTUB1, OTULIN, OVCH2, OXA1L, P2RX1, P3H1, P3H2, P4HA2, PAAF1, PACC1, PACSIN1, PACSIN3, PADI4, PAF1, PAFAH1B3, PAIP2, PAK1IP1, PAK5, PANX2, PAPPA2, PAQR9, PARD6B, PARD6G, PARN, PARP12, PARVB, PAX4, PBK, PCBP1, PCDHA13, PCDHGA10, PCDHGA11, PCDHGA12, PCDHGA2, PCDHGA3, PCDHGA6, PCDHGA7, PCDHGA8, PCDHGB2, PCDHGB4, PCDHGB6, PCLAF, PCNX2, PCP4L1, PCYOX1L, PDCD2L, PDE2A, PDGFRB, PDK2, PDLIM5, PDLIM7, PDRG1, PDZD11, PEDS1, PER1, PEX14, PF4, PFN1, PGAP6, PGF, PGLYRP3, PGS1, PHACTR3, PHF14, PHF19, PHF20, PHF21A, PHKG1, PHLDA2, PHLDA3, PHOX2A, PHTF2, PI15, PIAS3, PIEZO1, PIGF, PIGT, PIGU, PIGV, PIH1D1, PIM1, PKHD1L1, PKIG, PKMYT1, PKNOX1, PLAAT1, PLAC8L1, PLAT, PLCG1, PLD2, PLEKHO2, PLOD3, PLP2, PLXNA3, PMP22, PNKP, PODN, POFUT1, POGLUT2, POLA2, POLD3, POLE2, POLQ, POLR3D, POMGNT1, POP5, POPDC3, POR, POT1, POU3F3, POU6F2, PPARD, PPFIA4, PPP1R17, PPP1R35, PPP1R8, PRAME, PRAMEF10, PRC1, PRDM13, PRDM2, PRDM6, PREB, PRG2, PRG4, PRICKLE3, PRICKLE4, PRLHR, PRLR, PRPF40B, PRR5, PRSS22, PRSS36, PRSS53, PRTFDC1, PRUNE2, PSD4, PSMG1, PSPN, PTBP1, PTCD1, PTCHD4, PTDSS1, PTDSS2, PTF1A, PTGDR, PTGDS, PTK6, PTOV1, PTPMT1, PTPN1, PTPN12, PTPRN, PTPRN2, PTRH1, PTTG1, PTX3, PUM3, PUS7, PYCR2, PYGO2, QSOX1, QSOX2, R3HDM1, RAB11FIP3, RAB3IP, RABAC1, RABGEF1, RAD9A, RADIL, RAG2, RALY, RANGRF, RAPGEFL1, RARRES1, RARRES2, RASGRP4, RASIP1, RASSF3, RBBP8NL, RBM12B, RBM19, RBM28, RBM39, RBMX, RBMXL2, RBP4, RCAN1, RCN1, RCOR2, RCSD1, RELA, RELL2, RELT, RENBP, RERE, REXO1, RFESD, RFLNB, RFXANK, RGR, RGS10, RGS16, RGS19, RGS2, RGS3, RGS4, RGS8, RHAG, RHBDF1, RIC8A, RILPL1, RIN3, RING1, RINT1, RIOX2, RIPK1, RIPK3, RIPOR2, RMI1, RNASE6, RNF10, RNF122, RNF151, RNF19A, RNF24, RNF25, RNF26, RNF32, RNFT2, RNH1, RNLS, RNPEP, RNPS1, ROBO3, ROBO4, ROPN1L, RPA2, RPA3, RPN1, RPP25, RPP30, RPRD1B, RPS19BP1, RPS6KA4, RPUSD1, RRAD, RRP15, RSL1D1, RSPH9, RSPO4, RTEL1, RTN4IP1, RTRAF, RUMY2, RWDD1, RYK, RYR2, S100A10, S100A11, S100A12, S100A13, S100A16, S100A2, S100A4, S100A6, S100A9, S1PR5, SAAL1, SACK1D, SACK1H, SACS, SAFB, SAFB2, SALL4, SAMD12, SAMD14, SAMD4A, SAP30BP, SARNP, SART1, SASS6, SBF1, SBK1, SCAMP3, SCML2, SCN4A, SCN7A, SCNN1B, SCNN1G, SCRG1, SCRIB, SCRT1, SCUBE3, SDC4, SDCBP, SDHC, SEC16B, SELE, SELENBP1, SELENOI, SELL, SELP, SENP3, SERBP1, SERPINB3, SERPINB4, SERPING1, SERTAD1, SETD1A, SEZ6L2, SFSWAP, SGCA, SH2D1B, SH2D3C, SH3BP5L, SH3GL1, SHARPIN, SHC3, SHCBP1, SHKBP1, SIGLEC11, SIK1, SIKE1, SIMC1, SINHCAF, SIPA1, SIRT7, SIVA1, SKA1, SKA2, SKA3, SKIL, SLAMF8, SLC10A3, SLC12A5, SLC13A4, SLC16A1, SLC17A2, SLC17A9, SLC19A1, SLC20A1, SLC22A1, SLC25A51, SLC25A52, SLC26A3, SLC26A5, SLC26A7, SLC26A9, SLC27A3, SLC29A1, SLC2A4RG, SLC33A2, SLC35B1, SLC35D2, SLC39A1, SLC39A13, SLC45A3, SLC4A2, SLC4A3, SLC5A6, SLC6A8, SLCO4A1, SLCO6A1, SLPI, SLX9, SMAGP, SMG5, SMIM20, SMN2, SMTNL2, SMUG1, SMYD2, SNAI1, SNAP25, SNAP47, SNAPC1, SNAPIN, SNCB, SNRPB, SNRPC, SNX10, SNX13, SNX27, SNX31, SNX8, SNX9, SOCS1, SOD3, SORBS1, SORCS1, SORCS2, SORT1, SOX12, SOX14, SOX18, SOX2, SOX3, SP7, SPATA21, SPATS2L, SPC25, SPDYE3, SPECC1, SPEF1, SPHK2, SPI1, SPNS1, SPO11, SPON2, SQLE, SREBF2, SRGAP1, SRGN, SRMS, SRPK1, SRPK2, SRRD, SRSF10, SRSF6, SSB, SSBP1, SSMEM1, SSNA1, SSR3, SSTR4, ST3GAL3, ST6GALNAC4, ST8SIA5, STAC3, STAMBP, STARD13, STARD3NL, STARD8, STAU1, STEAP4, STK35, STMN1, STMN4, STRA8, STS, STX1A, STX2, STX4, STX8, SULT1A3, SUN3, SURF6, SYBU, SYMPK, SYNC, SYNGR4, SYNPO, SYPL2, SYT12, SYTL4, SZRD1, TAAR5, TAAR6, TAAR8, TAF1A, TAF4, TAF6, TAF8, TAGLN2, TAL1, TAL2, TAMALIN, TAOK2, TARM1, TAS2R1, TAS2R39, TAS2R40, TAS2R41, TASP1, TBC1D7, TBCD, TBL2, TBX2, TBX20, TBXA2R, TBXT, TCAF1, TCAP, TCF15, TCF19, TCF3, TCFL5, TDRD5, TEAD3, TEAD4, TELO2, TESMIN, TEX10, TFAP2B, TFAP2D, TFAP4, TFB2M, TFDP3, TFG, TFRC, TGFBI, TGIF2, THAP3, THAP4, THAP8, THBD, THBS3, THOC5, THY1, TIE1, TIMCC, TIMELESS, TIMM29, TIPE3, TIPIN, TIPRL, TLK2, TLR3, TLR5, TMA16, TMCC2, TMED3, TMEFF1, TMEM109, TMEM120B, TMEM132A, TMEM14B, TMEM14C, TMEM154, TMEM174, TMEM177, TMEM184A, TMEM196, TMEM200B, TMEM208, TMEM209, TMEM214, TMEM230, TMEM234, TMEM242, TMEM243, TMEM256, TMEM60, TMEM63B, TMEM67, TMEM68, TMEM69, TMEM74B, TMEM86B, TMEM88, TMSB10, TMSB15A, TNC, TNFRSF14, TNFRSF1B, TNFRSF21, TNFSF4, TNK2, TNNT3, TNPO3, TOMM22, TOMM34, TOMM40L, TONSL, TOPBP1, TOR1AIP2, TOR2A, TOR3A, TP53TG5, TPD52, TPM2, TPM3, TPPP, TPX2, TRA2B, TRAF2, TRAF6, TRHR, TRIB3, TRIM11, TRIM42, TRIM58, TRIP6, TRMT6, TRPC4AP, TRPM2, TRPM8, TSC22D2, TSKS, TSLIG1, TSLIG2, TSLIG3A, TSNAXIP1, TSPAN13, TSPAN2, TSPEAR, TSPYL6, TTC4, TTC7A, TTI1, TTI2, TTK, TTL, TTLL7, TTLL9, TTYH2, TUFT1, TXNDC12, TXNIP, UBE2O, UBE3C, UBL4B, UBL7, UBN2, UBOX5, UBQLN4, UBXN1, UHRF1, ULK1, UNC119, UNCX, UPP1, UQCRH, UROS, USF2, USP19, UTP18, UTP23, UTP4, UTRN, VAPA, VAX1, VENTX, VGLL1, VIM, VKORC1, VKORC1L1, VMA12, VN1R2, VPS72, VRK2, VSIG2, VSIG4, VSIR, VSTM2B, WASF1, WASL, WBP1, WDR18, WDR33, WDR35, WDR4, WDR53, WDR62, WDR76, WEE1, WFIKKN1, WIZ, WNT11, WWP1, XKR7, XPO6, XRCC1, XRCC3, XRCC6, XXYLT1, XYLT2, YAE1, YBX1, YDJC, ZBTB35, ZBTB38, ZC3H18, ZC3H8, ZCCHC17, ZCCHC24, ZCCHC3, ZDHHC8, ZFP28, ZFPL1, ZG16B, ZGPAT, ZIC5, ZIM2, ZKSCAN5, ZMAT3, ZMIZ2, ZNF133, ZNF202, ZNF217, ZNF229, ZNF26, ZNF273, ZNF280A, ZNF280D, ZNF302, ZNF341, ZNF343, ZNF346, ZNF362, ZNF382, ZNF408, ZNF414, ZNF418, ZNF444, ZNF467, ZNF470, ZNF471, ZNF48, ZNF512B, ZNF517, ZNF526, ZNF527, ZNF530, ZNF534, ZNF572, ZNF582, ZNF584, ZNF607, ZNF608, ZNF623, ZNF628, ZNF629, ZNF638, ZNF667, ZNF668, ZNF680, ZNF688, ZNF695, ZNF7, ZNF704, ZNF707, ZNF71, ZNF716, ZNF74, ZNF746, ZNF771, ZNF775, ZNF777, ZNF800, ZNF804B, ZNF835, ZNF862, ZNHIT3, ZP4, ZSCAN10, ZSCAN12, ZSCAN18, ZSCAN21, ZSWIM1, ZYX
